Paper: PMC10052805
Source: Rummagene, which extracts columns of genes from supplementary tables. Genes are given as human symbols even where the study used another organism, and not in the table's order.

Column: v1.xml-Table_1-Gene
Genes (7): LIFR, CDH5, EDNRA, LIF, TCEAL1, EDNRB, CLDN5
